Paper: PMC4673242
Gene lists read by software from the paper's tables and supplementary files (Rummagene). Names were converted to human gene symbols, whatever the organism studied; row order is not kept.

Column: oncotarget-06-20959.nxml--Integrated_genic_region
Caption: context of HBV integration into human genome, locations upstream of TERT gene and inside KMT**2**  Validation experiment on 17 selected HBV integration eventsintronicKMT2BTJAP1ZNF792-upstreamTERTNUMBHP
Genes (6): NUMB, ZNF792, KMT2B, HP, TERT, TJAP1
